Paper: PMC3361729
Source: Rummagene, which extracts columns of genes from supplementary tables. Genes are given as human symbols even where the study used another organism, and not in the table's order.

Column: v1.xml-Table_1-AAV9_vector
Genes (5): NAGLU, GUSB, SLC1A2, SUMF1, EPO
